Paper: PMC5599241
Source: Rummagene, which extracts columns of genes from supplementary tables. Genes are given as human symbols even where the study used another organism, and not in the table's order.

Column: mmc6.xlsx-Sheet1-EnsemblID
Caption: altered in ENCC-HIO-TESI alone (Table S6), and 1,718 expressed solely in HIO + ENS (**Table S7**)  Table S7. RNA-Seq Raw Data of Uniquely DE Genes in In Vitro HIO + ENS Compared with In Vivo ENCC-HIO-TESI
Genes (1383): GABBR2 ADRB3 POSTN MMRN1 ITGB8 EYA2 UNC80 FGFBP3 RPH3A LMO4 CHGB MSX1 UNC13A CTSH PTGDR SVIL WDR47 ZNF804A CCN1 GNA14 SLC38A1 TBR1 EGR3 KIF21B DBX1 NAT16 SP9 ATP1A4 TMPRSS15 JAM2 FABP4 COL15A1 CAPN8 CHRM2 LIFR DLX1 ATP1B2 SLITRK1 TUNAR IGFBP6 SPON1 CEMIP SLC9A9 FRMPD3 KRT85 ENPP7 GPR20 ADAMTS10 BARHL1 BMPER TKTL1 DTHD1 GPX3 MGP PCDHGA7 TENM3 CDH13 ABAT NRXN2 ADAM28 SNX25 MYO5A CACNG4 KIRREL2 NHERF1 IGFBP3 HS3ST2 NCKAP5 DUOXA2 B3GALT6 IKBKB PRSS12 ITGA3 KIAA1549L ZXDA SYT13 OR52K1 PRR27 CYP2W1 XYLT1 PAX1 CELSR3 QSOX1 GABRG2 KATNAL1 NRBP2 DACH1 PLPPR1 ALDOB KCNN3 ITGA8 SLC4A8 RUMY3 HOXC8 RTP4 SMKR1 GPR50 ANGPTL6 TMEM255A COL25A1 SLC16A5 TMEM169 GPR26 STOX2 SEPTIN6 LAMP5 KCNB1 HCRT ITPR2 SLC7A8 MAPK11 OTOP3 KCTD12 FGF9 KIF26A STARD4 HSPB3 CTSK ASPA NOVA2 MANEAL MUC17 TFAP2B WHRN DLGAP3 S100A4 ATOH1 DUSP8 TEK RASL12 CXCL12 MYCN ATP6V0E2 TRIM67 PLP1 KCNH1 PTPRN KRT81 AKAP6 HSD11B1 HMGB2 ELAVL2 RAB6B CACHD1 DOK5 CCNB2 SEMA3D ATCAY ATP6V1G2 SGSH PTGFR NETO1 ZBTB16 TXNRD2 PHF23 RAMP1 GBX2 IMPA2 ADCY1 RNF175 SCAMP5 DCC CHL1 MYH13 CYP26C1 KIF21A NSG1 NYAP1 HTR3A VSX1 SLC6A19 DTX3L ENO2 ZNF558 SRSF8 DNAJC5B MORN4 RYR2 AGTPBP1 GALNT17 MAPK10 ADGRD1 FAM131B OLFM1 PGM5 SCUBE3 CRYBG3 GABRA5 FMO5 GPC4 SHOX2 IL20RA OTOA VGLL3 SCML2 COLGALT2 COL2A1 TUBB2B MLF1 ADAMTS15 SLC17A6 SYT1 DMBT1 PLIN2 PCDHGA3 ANGPTL2 PCDHGA4 SYT4 COBL CNTN1 DNAJC6 VXN OTUD7A ABCA3 MYL1 PRR32 RARB CHD7 FOXC1 KCNA2 CCDC112 CRABP1 ABCA8 HGF C1QC ELF5 HPS1 PPM1E TUBB4A FMO2 F2RL2 FAM167A COLEC11 CFAP92 ACVR2B CDKN2D ENTPD1 CNMD POU2F2 CRISPLD2 RIN2 NIM1K SSTR2 WNT3A VSTM2B HAPSTR2 SLC7A14 COL4A1 UBE2QL1 PTPRD OLFM3 GABRB3 SH2D5 MMP3 NEUROG3 LRATD1 DNAJB5 ACBD7 GDF3 TFAP2A MTMR7 ELAVL3 MGAT5B ACE2 KCNA1 CHAT ISLR SNTB1 NTRK1 IDI1 ACTRT3 GPRC5B IPCEF1 TMT1A ITGA11 CD200 CCNA2 SEMA5B MYT1 FHL5 OMD ACSL5 RAB39A ENPP1 TMEM196 TNMD TCP10L PIK3R1 ADAMTS18 FBXO32 ABCA6 MET GSX2 ANKRD6 NEBL GRM1 ASL OTP EFEMP1 KLK7 IRX2 NEURL1B LTBR GRID2 SCN3A SERPINB9 TAC1 DTD1 RCOR2 MBP PHACTR2 DTNA KLHL13 TMEM145 LHFPL4 SYNPR NR4A3 CNKSR1 LOX EEF1A2 PCSK2 CDHR5 TNS2 LIPC CALCB FOXB1 LIN7A LRBA SERPINB7 CCDC184 PRRX1 SERINC5 GLRA2 LPL ZNF536 ANKRD18B SFTPC MARCHF4 CLVS1 HRK NRCAM CTDSP1 TCIRG1 FILIP1 KLK10 ZNF572 ULBP2 RUFY3 SLC17A7 ANXA4 HBEGF MAL RAB39B NDST4 MMP12 SPARCL1 EMX2 CHPF2 SORCS3 GKAP1 APOB PAPPA DLG2 HHLA2 FZD5 ASTN1 MSR1 ARMH4 HS6ST3 RTKN GJD2 FER1L6 KCNA3 TMEM170B TMTC2 TMTC1 NYAP2 ITGA9 DAPK1 GSDMD PRDM13 HES6 GJC3 GPC2 TMEM132B SYT16 ST8SIA2 ZBTB8B LINGO3 MAP4K2 TWIST2 SP100 PARM1 TOX2 PPBP PABPC1L NFASC SCN1A RNF152 WFDC1 TCEAL2 ARSI SORL1 PLCL2 MAST1 RNF182 P3H2 FAM78B CDH22 UNCX LAMA2 DRC11 MVD SNTG1 VSTM2A PLPPR5 SPATS2L GPR139 DKK2 KLHL29 GPR27 PDP2 PABPC1L2A PSAPL1 KCNC1 ADAM33 CARMIL1 MAP6 ARL4C SRL CD300A STXBP1 SEZ6L POU3F2 VNN1 CYBA ADGRG1 SMOC2 ANOS1 HMCN1 LRRC10B PCP4 GAS1 PRMT8 IGF2 LDLRAD3 BMP7 LY6H RSAD2 KCNJ15 TPPP WNT7B PDE4B ZNF736 SLC30A3 FSTL1 FAHD1 CHN1 LMO1 TMEM130 EPHA10 GPM6A SQLE SLAIN1 TPX2 MOV10 NCR3LG1 VILL BHLHE22 GPSM2 GFPT2 TBX15 PARP9 CTHRC1 AKNAD1 DKK3 HJURP SOX3 PAMR1 DISP3 PRPH2 CADM1 PRRX2 KLHL41 FGF3 NDNF C1QA MORN5 DEPTOR ACSL6 RUMY2 NEK2 SMCO3 PTCHD4 EMP1 PTGER3 HES5 FAM241B GRIN1 INSIG1 NRXN1 A4GNT RHCG FBXL16 ZDHHC11B APLP1 TMEM59L TCF21 CDH4 TUBB3 RUNDC3A KIF26B LILRB1 CRYBB3 LIPG NTN1 MAGEA4 CCN2 KCNIP3 PDCD1LG2 HSPB6 MEIS2 RGMB CHRNA10 ANTXR2 KIAA1755 MAB21L4 DCHS2 SDK2 MMP10 CLASP2 EFCC1 GAP43 KIF19 FOLH1 GDAP1L1 EPOR KLF14 SHISA9 EHBP1L1 RXFP2 LHX1 FAM13C SALL1 IL17RC CDK5R1 PAFAH2 FRRS1L SRRM3 MSRB1 GSAP REM1 APOBEC1 CACNG1 AUTS2 SGIP1 SYT3 ELMOD1 PPFIA3 REEP2 GLRA1 ANGPT1 XRRA1 PPFIA2 KCNJ9 MYL11 SHD CDH23 RPS6KA4 INKA1 RTN1 SMIM22 CRMP1 PIEZO2 CACNG5 SEMA5A USP2 CPLX2 CACNG7 CECR2 SYT8 RAI14 UBL4B FAM184A PTGIR DYRK3 SPX IGF1 MYOG CCDC160 CLEC3B EVX1 NLGN4Y COL6A6 CD248 TMEM47 KBTBD11 TMEM37 PCDHAC2 LAMC3 RHBDL3 HMX3 PLPPR4 ANKRD13B GFRA2 CLDN11 NOL4 CELSR2 PPP1R14C PARP10 NRK SYBU WSCD1 TLX1 PKIA SOSTDC1 SPSB4 GHR NDRG4 GPRIN1 CRIP2 PAX9 SCARA5 MYCL HAND1 P2RX2 C1QB SHISAL1 TMEM74 HNMT FNDC7 TMEFF2 ZNF562 HSPA4L KREMEN1 BCAT1 NEXMIF SLC24A3 TCHH CFC1 EDIL3 NMNAT2 STAT6 WASF3 MED12L SCRT2 VSX2 PLA2G3 OCA2 WNT10B CSPG5 DCLK1 DGKB APOL6 SIX4 SHISA6 MAPK8IP2 EPAS1 ADGRA1 PCSK6 CTSF SNAP91 EGFL6 NHLH1 CELF3 PLAT ENPEP DERL3 TULP1 CD4 GNAZ LHFPL6 PLCH2 CTLA4 LBX1 NR2F1 LZTS1 ZNF300 PIM1 AKAP19 NKAIN1 HDAC9 DGKZ TUBA1A MAF FAM9C TOX SRGAP3 RND2 ADGRL3 APOA4 WT1 MYF6 CD244 SLCO2A1 FHOD3 ASNS PPM1K SLC6A5 NEFL CCDC169 BCHE CFH ELFN2 NSG2 KCNH4 CRB1 NEUROD4 CACNG2 DNMT3B TBX3 VIT CHRNG FAXC CTNNA2 REEP6 SULT1E1 SYT5 SACK1H SLCO5A1 IRF1 AMOT FAM177B SPATA12 ADGRB1 GALE FOXG1 SLC1A6 RIMS3 CAMK2N2 DLX5 JAKMIP2 TDRKH DACH2 DIO2 PIK3AP1 EML6 CACNA1E INSM1 RBM24 G0S2 TWIST1 GRM2 S1PR3 NTNG2 CACNA1B SACK1D OSBPL6 HMGCR MSMO1 PAX5 FGF10 SOX14 SFRP4 C2CD4A CCDC9B FNDC1 NEUROD6 IGFBPL1 PPP1R1A HTRA1 TAGLN CHRM3 SRGAP2C ISM1 LSR CCDC125 COLEC12 STAC LGI3 PLEK LPIN3 NHLH2 CDKN1B RBFOX1 KCNH7 CHRDL1 NRP2 CFAP44 MOXD1 GAD1 SCG5 ST6GALNAC5 GBX1 ODC1 PLAAT4 ZBTB18 DUSP26 CAV3 STING1 TBX18 PTHLH CASR HMGCS1 FAM124A UBA7 PAX6 ACTL6B SOX11 ARRB1 SLC12A2 F7 SLC35F1 GFOD1 WNT1 ITGBL1 FOXC2 RGS16 EBF1 C1QL4 ATL1 INA PFKP ITGA7 TNFRSF21 DLL3 CARMIL3 LONRF2 TLCD3B DIRAS1 PTPRZ1 SMIM3 CADM3 CDH18 KCNE4 MAP7 THBS2 DSCAM UNC5C BST2 ANO1 FGF19 ETS2 NUDT10 SH2D3C KIAA1958 ACKR1 PIWIL1 DISP2 CREB5 PRKCA FRMPD1 MPPED1 GALNT16 FAT4 EYA4 HEXD DPP10 HSPB7 CABP7 CNGA3 ACP2 SYN3 PLA2G4C HES4 CPNE4 KLHL35 SLC12A1 CHML EIF5A2 NFKBIZ ARHGAP36 PCDHGB6 INSM2 CBLN1 PPP2R2C KRT25 PHACTR3 FGA MST1R ULBP1 GBP4 SIX2 AGPAT2 NR5A1 NKX3-2 PYGM IRAG1 SCD PDE8B THEMIS CNDP2 SIRPA VANGL2 RASD1 RDH10 DTX1 ST18 UGT2A3 MYO16 FBLN7 CNR1 RHAG NQO1 AMPH ITIH5 APOD SLC2A2 C17orf78 PNCK TBX1 PHF21B MATN2 CXCR4 APC2 TLX3 SLITRK3 GOT1L1 SLC7A4 TRNP1 BMP4 JADE1 NELL1 SMIM18 RNF183 DIRAS2 RUNDC3B IFIT3 NTRK2 ARX ST3GAL1 ADGRG6 AOAH CNTNAP2 RGS20 ROR2 SNCB OLFML3 RTN4RL1 TMSB15A BAALC PLXNC1 TUBB2A IGFBP7 SLIT1 NALCN MX1 FEZ1 IL2RB ANK3 ANO4 NLRP2 APBB2 MICB LRRC31 PPFIBP2 MYOD1 ITM2A CHRNA4 MSI1 RAB3A SSTR3 KCNQ2 CSRNP3 PAK3 SEPTIN3 APBA1 UGT3A2 CAVIN1 FGF14 SLC38A10 PI15 CRYGD RAB33A PRC1 POTEF CAMK2B KIF17 OLIG3 REEP1 PTPRQ AP3B2 NFE2 VAX1 MYBPC1 MAP2 DNHD1 CA9 TRIM36 AFAP1L2 SULT4A1 AQP10 KLF15 H2BC21 PLCE1 JPT1 TESPA1 SVOP C2orf80 MFSD2A HRH3 UBE2C MAPK8IP1 GDF10 SCN7A NEFM EPHA5 SLC16A7 SLC39A4 CYP26A1 TMEM52B HMGCLL1 B4GALNT1 KRT6B FIBCD1 ASCL1 CRTAC1 ZNF831 SYT10 CEND1 NXPH2 TNR HECW2 PAX2 TRIM9 ATP1A3 CCDC85C PHKA2 CXCL6 FDFT1 RXRG NMU ST8SIA4 CNTN2 RTP5 SEMA6B MLIP MAPT EOMES NPIPB15 COL5A3 GPR173 ID4 FAM219A VSTM2L SERPINB6 BRSK2 DES WNT7A NECTIN3 GRIK4 SH3TC1 ERBB4 SEZ6 NXPH1 PRDM12 CPT1A NPTX2 TTC22 ACAN GFY TTBK1 WNT8B RACGAP1 CASP8 RCAN2 SLC25A45 GPM6B TLR1 CNKSR2 EBF3 MAP1B MMP24 FAM171B NALF2 CAMKV MKRN3 POU3F4 BLNK FAM222A NRARP OPN5 ZNF488 CLRN1 NEUROG2 CDH10 TNN MID1 LGALS3BP LHX2 LRP8 WDR17 FGFBP2 BGN AXIN2 DLX6 NKX2-3 SIX1 TNFRSF19 HSPA12B NLGN4X SCG3 COL22A1 KRT17 CDKL2 CSRP3 IRX3 ANKFN1 AMBN LOXL4 RIPOR3 HOPX PTPRB RALGAPA2 C1RL HSFX1 GPR83 TNC TMPRSS9 C1orf116 PTCH1 EN2 KLK4 MEOX1 TVP23A KCNG1 AMIGO2 BICDL1 INHBA ALDH1L2 TMEM100 EGFLAM PPP1R17 PREX2 RNF223 SYK CCDC92B CHST6 DMRTA2 CCDC181 PCDH19 TSPAN7 PTPN6 HOXC6 KRT7 DAAM1 OLIG2 CAPN1 MSX2 RAB3C PDLIM3 CDH20 SERTM2 PHYHIP SPON2 HECW1 BDKRB1 JAM3 TMEM184A TRANK1 BSN CASP1 DRAXIN ADCY2 CYRIA PAX7 GLDC ACTC1 EN1 INSRR LMO3 NPIPB2 PTPRO CHST15 DMBX1 SNAP25 CXCL10 CALCR POTEE CDCP1 PEA15 TRIM31 NELL2 MAGEB17 NRSN1 CELF2 NUAK1 SNX10 PLCXD2 RBP2 PODXL COL12A1 IRX5 MRAP2 CADPS USP40 ALDH1A1 HABP4 EPDR1 RORB LRRTM2 CABLES1 ANKRD30BL DPYSL3 APOC3 TNNI3 ELMO1 CNIH2 CDC20 DLL1 FOXL1 RARG APOL1 RPS6KL1 ADAMTS16 MICA RRAGD GAD2 HAS3 KCNJ4 NACAD TGFB2 PREPL LHX9 PLEKHA6 TMEM252 COL11A1 PLA2G4A LUM FAM181A IRX1 TNS4 FAM234B CLVS2 BTG3 PAX8 PI16 ADAMTS2 HEY2 IGSF9B SYP PIK3C2G S1PR4 PDPN KLHDC7A ALX3 SHC3 NPPC EFHD1 PRAME KCNS2 IAH1 FDCSP RNF130 PSAT1 EVA1C RIC3 HIC1 HCN4 INHBB NCAM1 XAF1 C1QTNF7 RIPPLY2 ROBO3 CCSAP POU4F2 FSD1 TLL2 GDAP1 SCRT1 LAMA3 KLF3 FAM181B ZNF69 WDR49 TGFBI OSR1 NPIPA5 FNDC9 RASEF KRT3 HPSE2 TPH2 SLC8A1 SPHK2 SLC1A2 WNK2 RNFT2 SLC38A5 ADAMDEC1 SCUBE1 IGSF21 OTOR PRR36 MAP3K7CL PTPRR FAM241A TRDN SCD5 FMN2 EMX1 EFR3B PCSK1 KRT86 GSG1L SLC6A1 GALR1 CARD6 PID1 CFAP263 ENHO TOP2A RIIAD1 SP8 ANKRD29 PHYHIPL FAT3 NUAK2 PGM2L1 PRPH ADRA1B PLN KIF1B TLL1 HTR3B MAB21L3 EDNRB CCNE1 CLEC7A TECRL NXPE2 CDK5R2 PSD4 KIF2C CHSY3 DSP NCAM2 SPRY1 DBX2 FSTL5 TTYH1 ABCC9 TMEM139 TTC9B ARK2C COL8A1 SLC32A1 MYOT EGFL7 PCBP4 UNC5A MYH3 XKR7 ADGRA2 VAT1L GNG3 SLC35G1 MEX3B FJX1 FCGR3A LEF1 SAMD5 DOCK3 SLC18A2 FAM13A GLTPD2 MRPL23 AKT3 ANXA11 SLC35G2 ASIC2 MYH7 ATP1B1 ANK2 CYP4X1 NKX2-2 ALCAM FN1 SYT11 FHL2 EPHA3 GJC2 KCNK10 WDR87 GNAO1 LHX8 NKD1 KIF5C IGFBP5 CLSTN2 SERPINE1 NDRG1

Column: mmc6.xlsx-Sheet1-GeneName
Genes (1380): PRDM13 EIF5A2 PTPRR SYT4 ADGRA1 KLK7 TNS4 NEFM CA9 AGTPBP1 PTPN6 SALL1 CARMIL3 ANGPTL2 PLAT CRIP2 ANKRD29 PTGIR HEXD RUFY3 PRR36 GOT1L1 CDCP1 GLDC ZNF572 KRT17 CACNG2 MMP3 UNCX EPHA5 CACNG4 MFSD2A BGN TMSB15A CADM3 KREMEN1 GPRIN1 BMP7 DKK2 CAMK2B HAND1 MRAP2 SGSH RASD1 FGFBP2 POU4F2 ITM2A COL4A1 SVIL CDH23 FBXL16 HSPB3 HRK CALCB NEURL1B TLX1 C17orf78 KCNA3 CHRNG RPS6KA4 TCIRG1 CELSR2 NCAM2 PRR27 CASP1 ANKFN1 TMEM130 ENO2 PTCHD4 ZNF300 SDK2 CHGB OPN5 CRABP1 TOX PRSS12 KLHL29 ACTRT3 FRRS1L TPX2 PLCH2 ATP1B2 COBL KLHDC7A LIPG PPFIA2 ZNF804A RPS6KL1 ARMH4 LY6H ANK3 MAP7 OTOP3 HS3ST2 KIF26B RAB6B NKD1 PPM1E FIBCD1 PAX8 TRIM36 ISLR AUTS2 AFAP1L2 SEMA3D JPT1 CHRM2 WASF3 CCDC160 RNFT2 KLF14 JAKMIP2 RGMB ABCA3 ASIC2 CNKSR1 SHC3 LRP8 ABCA8 IGFBP5 MORN4 NXPE2 DRC11 FAM124A NXPH2 ADRB3 IGSF21 PSAT1 FAHD1 KRT86 GRID2 SLC8A1 MYH7 ACTC1 PRAME SLC2A2 LMO3 IRX1 TBX18 PYGM SLCO2A1 SYP TNN KCNE4 IGF2 STAC LHX2 VNN1 ACKR1 CDH18 TUBB4A AGPAT2 PPP1R1A INSM2 KRT25 RARB NRK MET TNC PI16 EPOR CHRNA10 EN2 GJC2 HCN4 NALCN SERTM2 SLC7A8 PAMR1 MST1R KRT85 PARM1 GNAO1 HJURP TMEM52B LHX9 NKX2-3 KCNA2 KRT7 BCAT1 SRRM3 LAMA3 MAPT FRMPD3 PEA15 SLC35F1 KLHL41 RAB33A EGR3 TRIM67 CHD7 LZTS1 FOXC2 SCUBE1 OCA2 SMIM18 ANO4 RGS20 PTGFR PHACTR3 JAM3 CLEC3B UBL4B SP9 SORCS3 FGFBP3 IFIT3 TRANK1 SYN3 ANXA4 TCHH ANOS1 TNFRSF21 RNF152 TTC22 SSTR3 TUBB3 GALE PLA2G4A HNMT THBS2 KATNAL1 LHX8 CLSTN2 TMEM252 ITGA9 RTP4 SCG3 CDC20 ATP6V0E2 SCD CHST6 ASL ZNF69 FILIP1 SYNPR CACNA1B CEMIP AKNAD1 XKR7 FNDC1 ABAT TTYH1 KCTD12 APOC3 TMEM100 SLC7A14 C1QB COL15A1 KCNJ9 CCDC169 MAGEA4 LPIN3 SERPINB6 PI15 DGKB CRYGD MANEAL CTSF APLP1 MYF6 DIO2 RYR2 GPC2 FAM181A CARMIL1 CHRNA4 FAM167A MSX2 MGAT5B TCEAL6 NYAP1 ADAMTS18 TENM3 DUSP8 RNF223 DMBX1 SCN3A HMGB2 TRIM9 PKIA WSCD1 SPATS2L ADGRG6 CHRDL1 SLC17A7 GFPT2 SP100 POU3F4 SLIT1 MYCL DLL1 RTN1 HDAC9 MAP1B RTP5 ODC1 PAPPA WNT7B CAPN8 ZNF488 ROR2 DLX1 MMRN1 ACE2 ABCA6 SCAMP5 AKAP19 NEUROG2 NRXN2 ADAM33 ADAMDEC1 IGFBPL1 ZNF831 CNGA3 SIRPA SCRT1 CDH10 SACK1D NEBL KLK4 SCD5 ACTL6B EBF3 RNF130 GJD2 ZNF562 MID1 ENTPD1 SERPINE1 CCDC112 PFKP OTOR TNR MGP FAM219A MLIP TPH2 MAP2 MMP24 PLN FNDC9 ZNF736 PPP1R17 REEP1 NEK2 SLC16A5 SACK1H FHL5 EDNRB HES4 STARD4 KCNH7 POTEE SERPINB7 CADM1 HOXC6 CXCL10 LDLRAD3 ZBTB18 BHLHE22 WHRN WT1 HECW2 SLC16A7 CDKL2 DKK3 SPON1 FAM241A PCDH19 WDR49 DNHD1 ITGA7 BICDL1 HSPB7 EFCC1 TRNP1 SCRT2 LSR TBX15 COL11A1 DIRAS1 ADGRG1 CCNE1 NR5A1 ANKRD30BL ARHGAP36 FAM13A CRTAC1 DAPK1 RASL12 GSAP IRAG1 SLC6A19 KCNN3 ANKRD6 CSPG5 GPR173 CNIH2 TWIST1 CDH22 PPP1R14C C1QA COL2A1 PRDM12 C2orf80 INSM1 DEPTOR ANXA11 HPS1 GABBR2 PLPPR1 KCNIP3 RAB3C ACAN PLP1 CADPS CRYBB3 CTLA4 VSTM2B PREPL TKTL1 CFH IRX3 TTC9B DUSP26 NEUROD6 PLCXD2 PAX2 RAB39B ULBP1 PTPRZ1 POSTN APBA1 GSG1L NR2F1 GSX2 PAX9 ADCY1 PHF21B CPNE4 WNK2 VIT SIX4 GALNT16 KIF2C IL20RA ST18 GPR26 EMP1 ADRA1B CD300A REEP6 TVP23A UGT2A3 MVD NLGN4Y GPC4 LBX1 PAX1 RGS16 LIN7A CYP26C1 CFAP263 INSIG1 SULT1E1 HTR3B CPT1A NFKBIZ GNG3 FBLN7 KIRREL2 MAP6 MYOT MAGEB17 GSDMD MSMO1 FOXG1 ITIH5 LRBA AKAP6 WDR87 KIF5C ANKRD18B FAM177B SLITRK1 ISM1 FRMPD1 TUNAR IRF1 DGKZ LAMA2 FGF10 ARK2C OLIG2 ATOH1 AQP10 HSFX1 SHISA6 SRSF8 SH3TC1 FOXB1 TMEM59L SRGAP3 SCML2 CCDC85C PCP4 ANKRD13B IAH1 DNAJC5B RPH3A SLC4A8 ATL1 RIC3 ERBB4 SPATA12 HS6ST3 KBTBD11 CYP2W1 BMPER CABP7 NHERF1 AKT3 SH2D5 SRGAP2C DTD1 CAV3 DCC TMPRSS9 KIF17 ASCL1 KCNA1 CTSK RSAD2 S100A4 BST2 TMTC1 APBB2 SCARA5 TNMD PDE8B CRB1 ACBD7 CCDC9B FGA TMEM47 FNDC7 NIM1K HIC1 ITGA11 LINGO3 PCDHGB6 TMEM255A MEIS2 SERPINB9 FAM234B TDRKH NDRG4 CDK5R2 PLCL2 GRIK4 PNCK GBX2 PLPPR4 TBR1 SLC6A1 RIMS3 SMKR1 HOXC8 NCAM1 LONRF2 LHFPL4 PTPRO KLF3 DES FAT3 CD200 CAPN1 DNAJB5 STING1 GABRB3 COL6A6 SHISA9 ETS2 ZBTB8B AP3B2 MYL1 WNT3A TNS2 CXCL12 ULBP2 CASR GLRA1 VSTM2L LPL OSBPL6 APOB OTOA SMCO3 HBEGF RIN2 IGF1 BLNK PIK3R1 MBP VGLL3 NPTX2 QSOX1 CD244 IGFBP3 KLHL35 SORL1 SYT16 DSCAM SLC7A4 EVA1C CACNG7 NYAP2 SGIP1 EGFL6 TPPP FCGR3A C1QC FOXL1 TMTC2 DLL3 NCR3LG1 STOX2 FAM9C MX1 ACVR2B ITGA3 C1QL4 FGF9 LUM OR52K1 EPAS1 NAT16 MOXD1 NDNF TFAP2A PCDHGA4 PIK3C2G LRRC10B COL25A1 TNNI3 MAPK11 SOX11 SLC9A9 INHBB HOPX ELF5 CNMD FSTL5 DRAXIN STXBP1 IRX5 ADGRA2 AMIGO2 DPYSL3 DERL3 PAX7 MAB21L3 PTCH1 ABCC9 RDH10 EML6 MOV10 PHACTR2 MUC17 FGF3 DMBT1 ENPP7 EDIL3 SNAP91 NHLH1 FAM13C SOX3 CDH20 ST3GAL1 PCSK6 MMP10 SNX10 ELMO1 CLVS2 NCKAP5 SVOP SLC24A3 COL12A1 VXN PTGDR EFEMP1 GPR27 PCBP4 ANO1 DTHD1 KCNC1 MAL MED12L KLK10 PDLIM3 IRX2 GFY NEXMIF OLIG3 PARP9 NTNG2 PPFIA3 CNDP2 KIF21A DYRK3 JADE1 P2RX2 HES5 KIF26A DPP10 GPR83 RXRG CFC1 PCSK1 MEX3B LEF1 PDPN HPSE2 RTKN PLIN2 TMEM74 LMO1 DISP3 BARHL1 ATP1A4 PRKCA CACNA1E MYO5A MSRB1 ASNS PIM1 PHYHIPL GDF3 CD248 MPPED1 POU2F2 ANK2 MAPK8IP2 TUBB2A FDCSP HMCN1 S1PR4 FMN2 FSD1 ST8SIA2 RTN4RL1 TMT1A SNTG1 TMEM37 NSG2 DCLK1 ELAVL3 NXPH1 ZNF536 NRSN1 INSRR PGM2L1 NPIPA5 NUAK1 VAX1 MYCN GAD2 PRR32 CLASP2 FABP4 SNCB DMRTA2 NFASC HRH3 SRL TMEM196 LHX1 SLC38A1 KCNQ2 KCNH1 SYT13 XYLT1 NSG1 GDF10 GBX1 ALDH1A1 PIEZO2 RIPPLY2 TCP10L NDRG1 PAX6 GFOD1 LILRB1 MYBPC1 DLGAP3 PRRX2 SEZ6 APOD NTN1 PTPRB GLRA2 SLC18A2 FMO5 LHFPL6 ADGRL3 ALX3 NKX2-2 HES6 CASP8 LIPC HEY2 SOSTDC1 CHML PLA2G4C ST8SIA4 RHCG ALDOB TOX2 CRMP1 KIF19 ADAMTS10 C1QTNF7 ASTN1 OLFML3 DTX1 TMEM139 PTHLH SLC39A4 TFAP2B SYT8 WNT8B RAB3A CLRN1 TBX1 PLEKHA6 NOL4 FAM181B MSI1 RND2 NMU DBX2 CXCR4 FER1L6 COL8A1 PCDHAC2 CRISPLD2 OMD AMPH CDKN2D LOX SLC17A6 SCN1A TLL1 CELF2 LIFR TRDN VSX2 HGF ANTXR2 PLCE1 NR4A3 IPCEF1 BRSK2 CFAP44 VANGL2 PCSK2 APOBEC1 TLL2 ACP2 RHAG EPHA3 PLXNC1 WDR47 CALCR NALF2 NOVA2 GPR139 EGFLAM COL22A1 PDP2 EVX1 G0S2 CDH4 C2CD4A OTP GRM2 DSP UGT3A2 ADAM28 LAMP5 RAI14 DUOXA2 SNX25 SH2D3C NUDT10 ATP6V1G2 CTSH GFRA2 NECTIN3 COLGALT2 KCNJ15 PPP2R2C PHF23 DIRAS2 NEUROG3 FOLH1 XRRA1 RARG ADGRD1 JAM2 ST6GALNAC5 NQO1 WNT1 SP8 CAVIN1 IGSF9B FAM131B DTX3L TMEM169 SIX1 PLA2G3 ROBO3 WFDC1 PHYHIP ARRB1 SHD FJX1 TAC1 PTPRQ CYP26A1 CABLES1 ACSL6 MYOG ENPP1 VILL MAPK8IP1 SPON2 FHL2 FHOD3 WDR17 TLX3 DACH2 CYBA CELF3 KCNJ4 MYL11 PABPC1L MYO16 OSR1 PDCD1LG2 KCNS2 RUNDC3A EGFL7 ZXDA USP2 BCHE GJC3 FAM184A CNTN1 EOMES RRAGD ADAMTS16 HABP4 LGI3 PPM1K TMPRSS15 TECRL NRP2 KCNH4 CTDSP1 CSRP3 MATN2 CDK5R1 BDKRB1 RORB PPFIBP2 A4GNT EYA4 ENHO MYT1 MICB TLCD3B SLC6A5 CHAT RIIAD1 ENPEP FZD5 CLDN11 NPIPB15 PID1 NRCAM FMO2 GPR50 MAB21L4 CAMKV APOL6 RASEF DLX6 F2RL2 GDAP1L1 CD4 SCG5 IGFBP7 RAMP1 ADCY2 KIF21B NPIPB2 CNR1 CACNG1 PRPH CFAP92 CCNA2 ALCAM PAX5 NFE2 S1PR3 COLEC12 GRIN1 FAM222A TMEFF2 PRC1 PRPH2 ITPR2 STAT6 GKAP1 CHN1 APC2 CNKSR2 EEF1A2 B3GALT6 LAMC3 FAM171B MTMR7 GABRA5 ALDH1L2 ID4 PARP10 FAXC P3H2 CCN1 FEZ1 MSX1 ELMOD1 GDAP1 SERINC5 ITGBL1 PRMT8 NPPC KIAA1755 NRARP NKAIN1 RBM24 CCN2 CCNB2 GABRG2 SEZ6L RIPOR3 ASPA SPARCL1 PSAPL1 SLC35G1 DBX1 HSD11B1 SCN7A TLR1 BMP4 PLEK ELFN2 CLVS1 IGFBP6 ZBTB16 GPR20 HMGCS1 RACGAP1 CHL1 FSTL1 SLCO5A1 TXNRD2 NLGN4X PSD4 EMX1 B4GALNT1 TWIST2 TGFB2 SMIM22 HCRT CCDC125 SCUBE3 GAS1 CCSAP FOXC1 DLX5 CHRM3 SPRY1 SQLE PAFAH2 UNC13A SLC12A1 FDFT1 EMX2 SYK BAALC UBA7 AXIN2 MYH3 PRRX1 HMGCLL1 EFR3B MMP12 CSRNP3 CYP4X1 GAP43 KLHL13 CCDC184 IDI1 CTNNA2 SIX2 CACNG5 SNTB1 SLAIN1 LTBR SMIM3 PIK3AP1 LGALS3BP SLC35G2 PTPRN TMEM170B ADAMTS2 PTGER3 CNTN2 SMOC2 HAS3 CRYBG3 MAP4K2 ARSI SEMA6B IL17RC ANGPT1 DOCK3 GBP4 NEUROD4 CHST15 KCNB1 MYOD1 RNF182 C1orf116 APOL1 GPM6A ACSL5 IMPA2 LRRC31 F7 NELL1 SOX14 AOAH NACAD DCHS2 KLF15 SFRP4 FGF14 VAT1L OTUD7A ITGA8 VSTM2A NTRK2 SPX INA MKRN3 DACH1 CHSY3 SLC30A3 GPSM2 ATP1A3 TUBB2B DOK5 TESPA1 BTG3 APOA4 EN1 COLEC11 SLC38A5 ELAVL2 UBE2QL1 RHBDL3 NLRP2 OLFM1 BSN LRRTM2 GNA14 CPLX2 CEND1 RNF183 SYT5 NMNAT2 LMO4 TEK TAGLN PGM5 RBP2 KIF1B SNAP25 TSPAN7 AMBN DAAM1 SULT4A1 MAP3K7CL AMOT SYBU WNT7A KRT6B USP40 ADAMTS15 DLG2 TRIM31 DISP2 FBXO32 TCEAL2 GLTPD2 GALR1 RALGAPA2 HSPA4L SHISAL1 NHLH2 EYA2 THEMIS PCDHGA3 ITGB8 HHLA2 SAMD5 INKA1 PLPPR5 GPRC5B UBE2C MAST1 WNT10B CDKN1B EFHD1 MORN5 VSX1 SFTPC EPDR1 GRM1 RCOR2 PODXL H2BC21 SLITRK3 UNC5C SLC1A2 ADGRB1 HMGCR SYT11 LRATD1 CBLN1 CYRIA MICA POU3F2 SLC32A1 GAD1 SPHK2 CARD6 DTNA ZNF558 CTHRC1 RUMY2 NDST4 CXCL6 GPM6B RAB39A CACHD1 TTBK1 RNF175 EPHA10 RXFP2 FAM78B MSR1 PCDHGA7 KIAA1958 SPSB4 NETO1 ATCAY TGFBI NUAK2 HTR3A FN1 UNC80 HECW1 KRT3 ZDHHC11B EBF1 HMX3 ARL4C HTRA1 ATP1B1 IL2RB SEMA5B RBFOX1 NEFL TUBA1A GALNT17 SYT10 PPBP ANGPTL6 PTPRD KCNG1 PAK3 COL5A3 C1RL XAF1 NRBP2 NKAIN3 FAT4 NKX3-2 TMEM145 REM1 SLC38A10 RUMY3 SLC12A2 CDHR5 RCAN2 GPX3 CAMK2N2 FAM241B UNC5A PABPC1L2A NELL2 DNMT3B KRT81 MLF1 GHR CHPF2 NRXN1 SYT1 PHKA2 SYT3 IKBKB SLC25A45 LOXL4 MYH13 EHBP1L1 TMEM132B POTEF TBX3 CCDC181 ARX MAPK10 PLAAT4 NTRK1 FGF19 KCNK10 TNFRSF19 TMEM184A INHBA HSPA12B SLC1A6 TULP1 MAF CNTNAP2 SEMA5A CDH13 PDE4B CELSR3 SHOX2 RUNDC3B GNAZ TCF21 DNAJC6 MEOX1 CREB5 OLFM3 SSTR2 TOP2A PREX2 PIWIL1 CECR2 REEP2 CLEC7A OR11H7 HSPB6 KIAA1549L

Column: mmc4.xlsx-Sheet1-EnsemblID
Caption: vitro HIO + ENS by the same criteria, we identified 192 shared DE genes (**Table S5**)  Table S5. RNA-Seq Raw Data for Shared DE Genes between In Vivo ENCC-HIO-TESI and In Vitro HIO + ENS
Genes (176): SMR3B SLC1A3 SOX2 STOML3 MYT1L ELAVL4 SLC4A10 NECAB2 TTC23L VSIG1 ANXA10 ALDOC STMN4 PHGR1 LGALS12 DNER ISLR2 MAB21L1 ADCY8 CFAP77 CCNO PHOX2A STMN2 CGNL1 DRC1 ZBBX ILDR2 SIX3 ADD2 LHX6 C10orf105 SLC30A8 PTF1A GAL ALX1 LYPD1 PAX3 TMEM171 GRIK3 DCX CFAP210 SPINK1 NCAN CFAP276 ENTREP2 FAM107A ECEL1 PCDH11X RFX4 CRB2 CLEC18B ICAM5 MEGF10 PRR5L KIF1A NR2E1 CNTNAP5 SLC6A17 CDH6 CFAP52 ONECUT3 ASPNAT POU3F3 TRMT9B SCN3B L1CAM CDHR1 HYDIN CFAP61 UPK1B OTX1 CAPS ZIC2 FOXN4 FEZF1 SERTM1 WIF1 CYP1B1 DMRT3 SLC17A8 BARX1 PAK5 NOS1 CNGB1 SOX1 LIX1 HAP1 ARPP21 OTX2 ERICH2 VWA3A PNMA8C FOXQ1 CFAP47 TRH PRSS2 ADGRV1 LGI1 POU2AF1 VEPH1 XKR4 ZIC1 DPYSL5 ATP1A2 SYT14 CTSE RSPO3 TRPM3 CCNA1 LRRN1 RGS8 LRP2 BARHL2 TEKT1 CUX2 CIBAR2 ZIC3 SELENOP ZMYND10 CLDN18 NEUROG1 CFAP54 ZDHHC22 CA10 MT1H SOX21 FOXD3 NKX6-1 TAGLN3 LMX1B FABP7 ZNF474 UCHL1 EYA1 PHOX2B SPAG6 SYNGR3 ZIC5 FEZF2 DLX2 DNAI1 PALMD PRRT2 DNAH2 AMER2 CACNG8 TPPP3 CYP24A1 CTNND2 MSMB FMO1 SALL3 GRIN2B PRSS1 MUC6 CDO1 SRRM4 FZD3 HTR2C ATP2B2 ADRA2A ZIC4 KIF5A C7orf57 SV2C SIM1 GATA2 LHX5 FOXD1 FAM153A GRIA1 C6orf118 CCDC81 TMEM178B RGR PITX2

Column: mmc4.xlsx-Sheet1-GeneName
Caption: vitro HIO + ENS by the same criteria, we identified 192 shared DE genes (**Table S5**)  Table S5. RNA-Seq Raw Data for Shared DE Genes between In Vivo ENCC-HIO-TESI and In Vitro HIO + ENS
Genes (175): NCAN TEKT1 CTNND2 SYT14 CDHR1 ZDHHC22 ASPNAT DRC1 PCDH11X CCDC81 ZBBX SALL3 ELAVL4 POU2AF1 KIF5A FAM107A PHOX2B ZIC4 ZNF474 CFAP47 FOXQ1 C6orf118 DCX CFAP77 ZIC3 HAP1 MAB21L1 TPPP3 LRP2 C7orf57 PAX3 STMN4 DMRT3 TRMT9B ALDOC FEZF2 ATP2B2 TMEM171 SOX2 NOS1 ILDR2 ANXA10 FEZF1 UCHL1 MSMB LMX1B CFAP210 CDH6 GAL CTSE PTF1A CIBAR2 ARPP21 PRRT2 LHX5 SLC30A8 SLC6A17 CACNG8 CNGB1 STMN2 SRRM4 DPYSL5 OTX2 GATA2 PHOX2A CNTNAP5 CFAP276 CGNL1 VSIG1 BARHL2 LYPD1 ENTREP2 NECAB2 ONECUT3 RGR CCNO CA10 ZIC2 SERTM1 ADCY8 SIM1 SCN3B CCNA1 ERICH2 RGS8 RFX4 DLX2 FOXD1 TTC23L CYP24A1 FOXN4 BARX1 NR2E1 MEGF10 TRH OTX1 ADRA2A GRIK3 PALMD FMO1 RSPO3 SLC17A8 CYP1B1 SPAG6 STOML3 FZD3 ICAM5 VEPH1 SOX1 LHX6 XKR4 SOX21 NKX6-1 ECEL1 LIX1 DNAI1 ZMYND10 TMEM178B SLC1A3 PAK5 MYT1L ADD2 SV2C PRR5L KIF1A ZIC1 FABP7 CFAP61 SPINK1 LRRN1 DNAH2 PHGR1 MUC6 ZIC5 CRB2 PRSS2 SYNGR3 CLEC18B HYDIN DNER CDO1 TAGLN3 CFAP52 UPK1B ALX1 MT1H CLDN18 WIF1 SMR3B LGALS12 NEUROG1 L1CAM SIX3 SLC4A10 ADGRV1 VWA3A CUX2 CFAP54 PRSS1 FOXD3 ATP1A2 CAPS PITX2 SELENOP GRIN2B GRIA1 TRPM3 ISLR2 POU3F3 EYA1 C10orf105 AMER2 HTR2C FAM153A LGI1

Column: mmc5.xlsx-Sheet1-EnsemblID
Caption: identified 192 shared DE genes (Table S5), 657 DE genes altered in ENCC-HIO-TESI alone (**Table S6**)  Table S6. RNA-Seq Raw Data of Uniquely DE Genes in In Vivo ENCC-HIO-TESI Compared with In Vitro HIO + ENS
Genes (550): SFRP1 SUCNR1 LAMC2 IL16 PAQR9 DNAAF1 TTLL10 TCN1 FAM89A PADI3 SPAG17 TNFRSF4 TFF1 CTRB1 CDHR4 DNAH7 RSPH1 ODAD1 C14orf180 SOX17 TTLL3 AQP8 DRD1 CCDC78 RBPJL CHCHD10 ECM2 VWA3B PNLIPRP1 DNAAF6 DRGX SERPINI2 TSPOAP1 CDH2 SLC9A4 HSD11B2 DYNLRB2 CFAP70 UGT1A10 NOTCH4 RETNLB MMRN2 EFCAB12 NKX6-2 DLG4 LENG8 PCARE RABL2A DCDC2 SPP1 G6PC2 CTSA KIAA1210 MT1F CEACAM7 NEU4 CIMIP6 IGFN1 NGB ABCA7 RIBC1 CALML5 LRRC8C CLCNKA LEFTY1 PENK NOX1 CFAP157 ANKUB1 GCG GPIHBP1 ONECUT2 ACADS GSTA3 CTRB2 CFAP91 SLC5A5 DENND6B CBLN4 CLDN1 AIFM3 TM4SF1 CCDC33 COL9A2 CDH12 C4orf50 SYT9 ONECUT1 CP PADI1 CFAP45 LYPD6B CA4 SCN11A MB JAKMIP1 BRINP3 RSPH4A CIMIP2B ADTRP TRPV4 C11orf97 FAM216B TOGARAM2 CFAP90 ODAD3 CCDC13 CTSV CLDN4 EPCIP C1orf232 SLC47A2 CATIP FREM2 TUBA4B TTLL9 GPR15LG FBXO15 CFAP65 HHEX BPIFB1 HOXD1 MAZ AQP12A IL5RA BSX CFAP300 DMRTA1 PADI2 CLDN3 GALNT12 INS SACK1F SPTBN5 FGG DKK1 SV2B CROCC2 TSNAXIP1 CLPS FXYD3 CAPSL MATCAP1 DNAH11 AQP4 SLC22A8 SLC6A11 CFAP107 B4GALNT2 CFAP299 ZNF521 TAL1 CFAP97D2 TMEM141 SLC39A2 S100B PITX1 CNTN5 MCIDAS STAB1 MUC21 FOXJ1 FOLR1 DNAAF3 CLCA2 CPT1C SIRPB2 CDC42EP5 MYO1D PRR35 LPAR5 NEK5 MYLK2 CA2 EGF DNAH6 SPOCK2 DNAH12 SAXO4 ADGB STRIP2 CCDC190 PGC MUC12 NPHS1 HOXC10 S100A9 CPA1 CIMIP5 UGT1A8 LRRIQ1 DNAI3 HOATZ TEKT2 MAPK15 ZFPM2 ALB COX6C FBXW10B VSNL1 WDR93 PLK5 CUZD1 CLXN CMKLR2 MFRP TFF2 SMIM28 SLC39A8 ESM1 ARHGAP33 WDR38 GIMAP7 RSPH10B CCDC146 SHE COL26A1 PCDHB1 TMPRSS11A TTR CD8A KANK3 TYRP1 PIK3R6 DNAH5 DYNLT5 PLEKHG5 SEMA3G NAALADL1 P2RX6 PRND IL2RG SH3BGRL3 RAMP3 MAP3K19 TRIM29 PPP1R14D PLVAP GRM8 TRPV6 DLEC1 NTS SERPINF1 AKAP14 MLC1 FCGBP LRRC71 SLC6A13 SLC41A1 RGS9BP GKN2 LOXHD1 CLCA4 GMNC C11orf16 B3GNT6 SLC22A17 IL22RA2 ZG16 CTRC MCF2 ABCB1 YJEFN3 FUT3 SH2D6 TESC TMEM238 OR2I1 DHRS9 RTL3 VIP VWF CFAP95 LRRC26 CFD NXPE4 CELA1 LEPR RELN EFHC1 SLC26A9 CFAP43 COL9A3 IGSF10 LOC102723971 ZDHHC11 FAM124B DPEP1 SPAG8 DPP6 ARMC3 HTR2A MUCL3 CFAP251 PRR15 ROPN1L MT2A AJAP1 HK2 FGFBP1 ATP2B3 ROBO4 PNLIP TFF3 DNALI1 ERMN HOXA13 PHLPP2 NME5 IVL ODAM COL20A1 ERICH3 MUC4 MGAT4C CDH16 CLIC6 ITIH2 DYNLT4 PSCA PRAC2 MARCHF10 ST6GALNAC1 ENPP2 TMEM151B GOLGA8B CFAP57 TEX26 RHPN1 C1orf87 SMIM33 TMEM114 MAEL HOXB13 CFAP100 CLDN5 TMEM132C NWD1 SERPINB4 TMEM176A XK PLAC8 CDC20B FRMPD2 MNS1 SUCLG2 HSPA1B GABRE CCM2L CYTIP AQP12B CORIN CLDN19 BAAT FADS6 CD93 SPANXB1 CIMIP1 NKX2-5 SLC16A12 RAP1GAP CCDC170 PPP1R16B SPINK4 CCDC141 IRS4 DNAI7 HAVCR1 F5 UNC13D CNNM4 KIAA2012 RAX OGDHL GKN1 SLIT2 PNMA3 GAS2L2 S100A8 GDF7 BTBD17 ZNF648 NRN1 RLBP1 CFAP74 COL4A3 HEPACAM SCNN1A LRRC46 HOXA10 DEFB124 PCDH11Y CATSPERD SLC13A2 LRRC9 MT3 DBNDD1 SPATA17 GPA33 NKX6-3 DYDC2 LCNL1 NXPE1 MUC5AC DNAJB13 KRT6A CCDC40 SUSD2 SLC2A12 KCNA7 PLA2G1B AK7 ATP4B TIE1 FUT6 KCNH5 TSPAN1 MARVELD3 INPP5D TRPC4 CELA3A SPMIP6 CHD9NB OLIG1 STRA6 TP73 IL13RA2 PAPSS2 CASP14 GHRL WFIKKN2 KRT20 AKAP5 FAM227A DRC3 CHRNA3 SLC5A7 CFAP161 CSF2RB GIMAP4 IQUB KDR CBLIF FFAR4 C20orf204 TAFA4 COXFA4L3 BPIFB4 CFAP99 C10orf67 RSPH10B2 HDC CFAP73 CDA LGALS14 DNAI2 LYZ MUC1 KLK1 MORN3 DNAH9 PRAC1 SLC13A4 AFF2 CA7 SERPINB3 ENTREP1 TMEM232 FAM3D SPRR1B CCDC74B TM4SF18 BAIAP3 SATB2 SLC39A12 GABBR1 ATP13A5 FGF20 NGFR ADAMTS6 CPVL CDH19 INSL5 HOXA11 KNDC1 RGL3 DRC7 ASPHD1 LRRC74B SLC24A4 PRR29 MRLN ERICH5 CELA3B C22orf15 GIMAP8 GPR162 KRT6C ARHGAP40 STK36 IL1R2 APOBEC4 PLD5 KRT1 DUSP5 OTOP2 MUC2 VTCN1 PIERCE1 ORM1 SOWAHB SLC4A5 CPZ COL11A2 FAM81B MT1G GALNT11 SPEF1 CIMAP3 CFAP46 NPY2R GAST ADH1A CLDN10 PDIA2 DNAH10 CA14 GFAP PECAM1 NEU1 CDH5 GUCA2A CD164L2 MYOC CEACAM5 SYCN MT1E COMP ODAD4 MYCT1 LYPD2 CFAP144 PTPRC SERPINB13 DNAI4 ZPLD1 MDH1B ANKRD66 ATP4A CCKAR

Column: mmc5.xlsx-Sheet1-GeneName
Genes (543): SAXO4 ODAD4 PLA2G1B IL13RA2 SLC6A13 VIP HOXA11 SUCLG2 AKAP5 MT3 SLC16A12 ODAD3 TM4SF1 B4GALNT2 CLDN1 MAP3K19 GPR162 FUT3 CTSA DRC3 RGS9BP MMRN2 EGF WDR38 TESC ABCA7 SPAG17 CCDC170 KLK1 ATP4A STRIP2 CLDN3 DNAH11 DNAH6 XK CDC20B IL2RG ZNF648 SPP1 CEACAM7 CIMIP5 GMNC FOLR1 PIK3R6 ERICH5 NGFR GKN2 TMEM141 DCDC2 TTLL9 ROPN1L CELA3A CHCHD10 LRRC26 FXYD3 MYO1D CSF2RB ROBO4 AQP4 C1orf87 FGG HDC HOXA13 HOXA10 TM4SF18 RGL3 CUZD1 PCDHB1 MAZ HSPA1B TMEM151B MLC1 PADI1 NEK5 CCDC146 RSPH10B2 JAKMIP1 TMEM114 NAALADL1 NGB SPINK4 CFAP73 CORIN COMP CIMIP2B SPATA17 PITX1 ECM2 C4orf50 MUC1 GRM8 TSPAN1 MFRP NEU1 GALNT11 CBLN4 HOXB13 ADH1A RAP1GAP PADI3 COXFA4L3 SERPINI2 ATP2B3 CFAP251 S100A8 GPA33 ZG16 NKX6-3 FBXW10B SYT9 ARHGAP40 CD164L2 DBNDD1 SLIT2 GSTA3 ORM1 SLC9A4 CEACAM5 MB LAMC2 CFAP57 SH3BGRL3 IL1R2 BAAT SLC6A11 LYPD6B UGT1A10 CFAP70 RSPH4A CDH16 CFAP65 NPY2R ADGB CIMIP6 CDH12 CLDN10 CALML5 TRPC4 GABRE CELA1 DKK1 ODAM ATP13A5 SIRPB2 SOX17 RAMP3 CDH19 STK36 MAEL TMPRSS11A ZPLD1 IVL ERICH3 BTBD17 CLXN ITIH2 TRIM29 DYNLT5 CCDC13 CLDN19 TTLL10 ZFPM2 DNAAF6 C11orf16 CD8A OTOP2 S100A9 RAX SLC5A7 NOX1 CROCC2 TAL1 DYDC2 MYCT1 ATP4B MARCHF10 AFF2 TYRP1 TMEM176A MUC4 SPANXB1 INSL5 VTCN1 KRT1 TMEM232 SLC4A5 CCKAR TEX26 CATIP KIAA1210 KRT6C KANK3 CFAP46 PNMA3 ARMC3 CMKLR2 CATSPERD GKN1 MAPK15 TMEM238 ADAMTS6 GABBR1 SLC2A12 ADTRP CASP14 KRT20 GPR15LG MUCL3 MT1E CP ZNF521 SLC22A8 MYLK2 SERPINB13 MNS1 CFAP107 PENK CNNM4 CA2 DEFB124 TSNAXIP1 CFD PRND COL9A2 LRRC46 WDR93 DMRTA1 DNAI2 GHRL CCM2L LGALS14 SPOCK2 CFAP300 STAB1 TNFRSF4 NRN1 DHRS9 PRAC1 PCDH11Y NOTCH4 SCNN1A MUC21 CYTIP CD93 TOGARAM2 TEKT2 PGC MUC2 ENTREP1 CFAP95 CTRC EFCAB12 APOBEC4 SPRR1B CHRNA3 KRT6A ONECUT1 PPP1R16B FCGBP MT2A AIFM3 SUSD2 SLC41A1 FFAR4 AQP12B RELN DPEP1 TP73 KNDC1 VWA3B SYCN VWF COL20A1 DYNLRB2 ERMN SH2D6 RSPH1 BSX BPIFB4 CTRB2 MT1F MUC5AC OR2I1 SPEF1 MGAT4C TCN1 DNAH10 PRR35 FAM216B CLIC6 FUT6 YJEFN3 NEU4 DNALI1 LYPD2 FBXO15 CCDC33 ENPP2 SLC24A4 PNLIPRP1 LPAR5 CFAP99 HTR2A CLCA4 ASPHD1 CDA CCDC190 AK7 GPIHBP1 AKAP14 PADI2 CCDC40 CFAP45 CAPSL SLC5A5 ESM1 DNAH9 SPMIP6 TFF3 CA14 NXPE1 LRRC8C DNAI4 HK2 CDC42EP5 SCN11A SLC39A12 STRA6 DYNLT4 HOATZ COL26A1 DENND6B SATB2 CCDC74B B3GNT6 PTPRC HOXD1 CLCA2 COL9A3 COL11A2 C11orf97 NME5 MUC12 NWD1 CFAP100 DNAH12 KCNH5 BAIAP3 CFAP43 NPHS1 SV2B CCDC78 HEPACAM FOXJ1 FGFBP1 LEFTY1 PDIA2 FGF20 KCNA7 P2RX6 CDH5 DNAJB13 COL4A3 LRRC74B LENG8 CFAP91 TFF1 TTR IGFN1 HAVCR1 TRPV4 ZDHHC11 OGDHL FAM124B ST6GALNAC1 HSD11B2 DLEC1 RETNLB HHEX CTRB1 RSPH10B GAST FAM227A DNAH7 IL22RA2 SERPINB3 GDF7 PHLPP2 RLBP1 SLC22A17 GFAP RIBC1 LRRC9 BPIFB1 COX6C MYOC CA7 PLEKHG5 C20orf204 CLPS CELA3B ABCB1 LRRC71 IL5RA PLK5 CCDC141 SLC47A2 DNAAF1 F5 TRPV6 FRMPD2 LRRIQ1 EPCIP ONECUT2 FAM81B MORN3 CPZ DNAAF3 PRR29 CFAP299 PCARE CPA1 CFAP161 DRD1 TFF2 FADS6 PECAM1 KDR RBPJL WFIKKN2 DNAI7 C22orf15 MARVELD3 GCG NKX2-5 HOXC10 GIMAP7 CNTN5 SOWAHB ODAD1 AJAP1 G6PC2 CA4 GALNT12 DNAH5 GIMAP8 NTS CTSV MATCAP1 VSNL1 CLCNKA LYZ TIE1 NKX6-2 CFAP157 DRC7 PLAC8 FAM3D INS ANKRD66 KIAA2012 PAPSS2 GUCA2A C14orf180 DUSP5 BRINP3 FAM89A SACK1F DLG4 SERPINF1 MDH1B AQP12A AQP8 TMEM132C PLD5 C10orf67 CPVL RTL3 PAQR9 ACADS ALB CLDN5 SLC26A9 SLC39A2 OLIG1 DRGX TSPOAP1 UGT1A8 SHE GIMAP4 CFAP90 PRAC2 CLDN4 SLC13A4 GOLGA8B INPP5D CFAP74 CPT1C ARHGAP33 ANKUB1 GAS2L2 RABL2A TTLL3 PIERCE1 SFRP1 TUBA4B LEPR LOXHD1 SEMA3G PRR15 MCF2 DPP6 SUCNR1 SPAG8 MRLN MT1G UNC13D IRS4 SLC39A8 RHPN1 IQUB CDH2 PNLIP PSCA IGSF10 S100B NXPE4 EFHC1 DNAI3 MCIDAS IL16 FREM2 SERPINB4 CIMAP3 TAFA4 LCNL1 CFAP144 SPTBN5 PPP1R14D CDHR4 CIMIP1 PLVAP SLC13A2
